Paper: PMC9946948
Gene lists read by software from the paper's tables and supplementary files (Rummagene). Names were converted to human gene symbols, whatever the organism studied; row order is not kept.

Column: 41598_2023_Article_29925.nxml--Genes
Caption: these genes was more than tenfold difference in comparison between EMT6RR_MJI with parental cells (**1**)  List of potential target genes selected based on bioinformatics analysis of functional pathways contributing to radioresistance in EMT6RR_MJI cellsIL6GAS6VEGFCSHC2AXLCOX-2IL23AFASCINRASGRP3MTORP62IGFBP4LC3IIPD-L1CD8AAPCDD1
Genes (13): VEGFC MTOR SHC2 APCDD1 GAS6 CD8A IL6 IGFBP4 AXL RASGRP3 PTGS2 IL23A CD274
